Paper: PMC10363146 (part 19 of 27)
Source: Rummagene, which extracts columns of genes from supplementary tables. Genes are given as human symbols even where the study used another organism, and not in the table's order.

Column: 41598_2023_38681_MOESM1_ESM.pdf-451-ZNF469
Caption: statistically significant increase of Myc in normal compared to tumour tissue (Supplementary file, Fig. **S1**)  Supplementary Information
Genes (26): ADGRG6 AFF3 CD163 CD200 CYBRD1 DDX3X DENND3 FAM135B FRMD8 GNL3 GZMK HPR KRT34 MET MYOCD NCMAP NLRP4 NPTXR PI16 PLCG1 PLPPR4 PPM1M PRDM6 SIRAL2 TSPYL2 VANGL2

Column: 41598_2023_38681_MOESM1_ESM.pdf-452-ZCCHC24
Caption: statistically significant increase of Myc in normal compared to tumour tissue (Supplementary file, Fig. **S1**)  Supplementary Information
Genes (25): ABI3BP ACTA1 ANGPTL5 ARHGAP23 BMX C1QTNF3 CD180 COL6A6 CSPG5 EIF2AK3 FAM167B GJC1 GNA13 ITGA8 KRTAP26-1 MYDGF NACAD NFIA NMUR1 RBM15 RHOQ SH3RF2 ST6GAL2 TREML1 UBAP1

Column: 41598_2023_38681_MOESM1_ESM.pdf-452-LOC284688
Caption: statistically significant increase of Myc in normal compared to tumour tissue (Supplementary file, Fig. **S1**)  Supplementary Information
Genes (24): ADCY3 ALYREF ANXA4 CLGN CRACR2A DTHD1 EOMES EXOSC3 GSTM5 IFI27 KCNA2 KLK5 MEF2C NOCT NPC1 OGFRL1 PCSK5 PLCXD2 RGS9 RNF34 SUN2 TMEFF2 UNC93B1 WDR44

Column: 41598_2023_38681_MOESM1_ESM.pdf-452-ITSN1
Caption: statistically significant increase of Myc in normal compared to tumour tissue (Supplementary file, Fig. **S1**)  Supplementary Information
Genes (22): ACTB BTN3A3 CDH19 CDK9 CDR2 CHST8 CLEC12B CLIC2 DIPK2A EDN2 FOXL1 GAS7 GIPC3 KIAA0930 NUDT1 NXT1 RBP1 SCIMP SLC17A7 SLFN5 TCIRG1 UCN

Column: 41598_2023_38681_MOESM1_ESM.pdf-452-GUCY1A2
Caption: statistically significant increase of Myc in normal compared to tumour tissue (Supplementary file, Fig. **S1**)  Supplementary Information
Genes (25): ANKRD1 APOBEC3G AXIN2 BID COL10A1 COL5A3 CPT1C DDX60L ELAPOR1 FAM76B FCHSD1 GJC2 KBTBD8 KCNT1 LAMA2 MAFB MPZL1 MUC12 NRN1L PHKG1 PTPN7 RHBDF1 RNASE1 RRAD TM4SF19

Column: 41598_2023_38681_MOESM1_ESM.pdf-452-NMI
Caption: statistically significant increase of Myc in normal compared to tumour tissue (Supplementary file, Fig. **S1**)  Supplementary Information
Genes (24): ACVR1 AIF1 ATP2B1 CAMSAP1 CD79B CNPY3 CNPY4 CSNK1D CST3 DMD GGN KALRN KCND1 LCE3D MOB3A MX2 NKIRAS2 R3HDM4 RBM7 RET RNF217 ROPN1L SH3BP5 STAB1

Column: 41598_2023_38681_MOESM1_ESM.pdf-452-LOC96610
Caption: statistically significant increase of Myc in normal compared to tumour tissue (Supplementary file, Fig. **S1**)  Supplementary Information
Genes (25): ACTL8 ADAMTS3 BCL11A CDKN3 CNR2 DOCK10 EVA1C FBLL1 FGF14 GHRL HLA-DQB2 MOBP MPZ NRAS NUP85 OR5C1 POLR1E POSTN POTEC SLC25A37 SLC7A2 TBXA2R TRPM8 TSC22D2 ZC3H12C

Column: 41598_2023_38681_MOESM1_ESM.pdf-452-FAM116A
Caption: statistically significant increase of Myc in normal compared to tumour tissue (Supplementary file, Fig. **S1**)  Supplementary Information
Genes (23): ADAMTSL5 BCAT1 CD99 F2R GDF11 GZMH HHLA2 HRC HSD17B6 INHBA JDP2 KCNB2 KRTAP10-4 LMNB2 LUM P2RY12 PCDHGB2 RIMS4 RPE65 SIGLEC7 SPRY2 TRIOBP XAF1

Column: 41598_2023_38681_MOESM1_ESM.pdf-452-NCK1
Caption: statistically significant increase of Myc in normal compared to tumour tissue (Supplementary file, Fig. **S1**)  Supplementary Information
Genes (25): ACBD3 BMAL2 CD300C DBNDD1 EMB EPC2 FADS1 GBP5 GLT8D2 GPR132 GPR19 GRIN2D IL4I1 ITGB1BP2 MKNK1 MT1B NECTIN2 NFATC1 OR11A1 OR4A47 SELENON TMEM214 TRIO TUBA1C YWHAZ

Column: 41598_2023_38681_MOESM1_ESM.pdf-452-SH3BP1
Caption: statistically significant increase of Myc in normal compared to tumour tissue (Supplementary file, Fig. **S1**)  Supplementary Information
Genes (23): ACHE AFF2 AHR C11orf21 CD8A CSF3R FBXO45 FNBP1 GPA33 HSPB1 IL18 KIF17 LEF1 LTF MARCKS MMP7 NRXN2 PRR30 RPIA SLC10A6 SMPDL3B STK4 TCEAL5

Column: 41598_2023_38681_MOESM1_ESM.pdf-452-PMP2
Caption: statistically significant increase of Myc in normal compared to tumour tissue (Supplementary file, Fig. **S1**)  Supplementary Information
Genes (26): ABCC8 ADRA1A AMPD1 CARNS1 CCDC9 CD226 CD38 CELSR3 CNGB1 CSRP3 FN1 KRT82 MED6 MS4A7 PDE3A PELO PILRA PPIC PPP4R1 SLC30A3 SNAP91 SNED1 STARD5 SYTL1 THOC1 WBP4

Column: 41598_2023_38681_MOESM1_ESM.pdf-452-FAM110A
Caption: statistically significant increase of Myc in normal compared to tumour tissue (Supplementary file, Fig. **S1**)  Supplementary Information
Genes (26): ADGRG5 AJUBA C1orf54 CBR3 CCM2 COL7A1 EGLN2 FCAR FOLR2 GBGT1 IFI6 JSRP1 KLHL29 MED15 MIER2 MMS22L MNDA NECAB1 PIMREG PSMB2 REG3G SAA1 SRP19 TLR4 TRPM2 ZEB2

Column: 41598_2023_38681_MOESM1_ESM.pdf-453-STMN3
Caption: statistically significant increase of Myc in normal compared to tumour tissue (Supplementary file, Fig. **S1**)  Supplementary Information
Genes (26): ADAM9 ADAMTS9 CASP5 CCL18 CD1D CDC42EP5 CRYAB CTNNB1 CYTH1 FAM209A FCER1A HPCA IRF3 KDELR2 LRRC8C MYOM1 NRN1 OSBPL10 PLA2G4C PLXDC2 SOX4 SPDYE4 TDO2 TNK2 TSPAN32 ZNF668

Column: 41598_2023_38681_MOESM1_ESM.pdf-453-APOL3
Caption: statistically significant increase of Myc in normal compared to tumour tissue (Supplementary file, Fig. **S1**)  Supplementary Information
Genes (26): CAMK1D CCDC137 CD209 CMKLR2 CRELD1 CYTL1 DNAJC2 EOGT FBXL19 GCSAML GLRA3 HAVCR2 IL2RA KRT8 KXD1 NAB1 OTOF PHC2 RNASE2 SMARCD1 SNAP25 SQOR SSPN STAG3 TMEM151A ZNF140

Column: 41598_2023_38681_MOESM1_ESM.pdf-453-TNFRSF4
Caption: statistically significant increase of Myc in normal compared to tumour tissue (Supplementary file, Fig. **S1**)  Supplementary Information
Genes (25): ADAMTSL3 ALOX15B BNC1 CAMK2D CD47 ERICH5 EZH2 FZD8 IL15RA KLK14 KRT16 LSMEM2 NETO1 NRAP NRXN1 OPRL1 PARP8 PPP3CA PRAF2 RGS11 SHCBP1L SHTN1 SLC43A3 SPC24 SYCE1L

Column: 41598_2023_38681_MOESM1_ESM.pdf-453-GCG
Caption: statistically significant increase of Myc in normal compared to tumour tissue (Supplementary file, Fig. **S1**)  Supplementary Information
Genes (25): ABCA8 ATP1A2 ATP1B4 BCL10 BNC2 C8orf58 DEFB124 DNAJC5B EPSTI1 GCC1 HASPIN ITGA4 KLHL30 MRC2 NPFFR2 PI15 PPARD RBBP8 RNF125 SERPINB7 SFTPB SLFN12L TAF1D TSHZ2 WNT6

Column: 41598_2023_38681_MOESM1_ESM.pdf-453-GABPB1
Caption: statistically significant increase of Myc in normal compared to tumour tissue (Supplementary file, Fig. **S1**)  Supplementary Information
Genes (26): C7 CACNA1G CAV2 CRELD2 DUSP22 EBI3 FBXW7 HLA-DMA IL10RB KCNQ3 MAML1 MAP3K14 MMD2 PER1 PGGHG RPS2 RYR3 SP140 ST8SIA4 STBD1 STK38L TENT4A TMIGD2 WDR46 XKR4 ZNF189

Column: 41598_2023_38681_MOESM1_ESM.pdf-453-C12orf42
Caption: statistically significant increase of Myc in normal compared to tumour tissue (Supplementary file, Fig. **S1**)  Supplementary Information
Genes (26): AJM1 BEGAIN CD302 CHST11 ECSCR HTR3A LILRA5 LPAR4 MACC1 MTHFD1L NCR3 NDC80 OSBPL5 PAQR6 PCP4L1 PDGFD RFPL4A RNF182 SFXN3 SLITRK3 STOM STX4 TBX18 TEX10 TMEM47 TMEM54

Column: 41598_2023_38681_MOESM1_ESM.pdf-453-CTXN1
Caption: statistically significant increase of Myc in normal compared to tumour tissue (Supplementary file, Fig. **S1**)  Supplementary Information
Genes (24): ADAMTS8 ADH7 ARHGAP31 CIB2 DIAPH2 EHD2 F12 GDPD2 HGSNAT INF2 LYVE1 NLRC4 NRROS PLAAT4 RIGI SNAPC2 SOX8 SVEP1 TKT TSPAN4 WNT9A ZBTB8A ZEB1 ZNF805

Column: 41598_2023_38681_MOESM1_ESM.pdf-453-SCARF1
Caption: statistically significant increase of Myc in normal compared to tumour tissue (Supplementary file, Fig. **S1**)  Supplementary Information
Genes (24): CFL1 CLDN1 COL27A1 GTSE1 IFI44L LPAR1 NKX2-1 NOTCH3 OAS2 OPN3 P2RX5 PSMB10 PTGIS RALA RECK SIGLEC15 SIN3B SLC35H1 SNX22 SPP2 TNNT1 TPD52L2 ZNF263 ZNF430

Column: 41598_2023_38681_MOESM1_ESM.pdf-453-UBTD2
Caption: statistically significant increase of Myc in normal compared to tumour tissue (Supplementary file, Fig. **S1**)  Supplementary Information
Genes (26): ADGRE2 ADORA3 CAD CDH17 CDSN COL21A1 DLX1 ENG EPHA3 ERICH3 ISG15 KIN LAMA3 LRFN1 LY6G6C PCDH17 RETREG1 RHEBL1 RRM2 SHC2 SHC4 SIRT1 SLC15A4 TRIM22 UNC5B VCAN

Column: 41598_2023_38681_MOESM1_ESM.pdf-453-MYBPC2
Caption: statistically significant increase of Myc in normal compared to tumour tissue (Supplementary file, Fig. **S1**)  Supplementary Information
Genes (26): ARMC3 CHD1 DYNC1LI2 EPAS1 FAM53C IL18R1 INTS8 JUND KCNIP1 KRT81 LAMP3 LYAR NCKAP5L NFE2L3 PHTF2 PIANP PMM2 PTPN2 RXRG SERPINB2 SERTAD1 SLC4A5 SLC8A2 TMEM200A VASN ZSWIM6

Column: 41598_2023_38681_MOESM1_ESM.pdf-453-SELS
Caption: statistically significant increase of Myc in normal compared to tumour tissue (Supplementary file, Fig. **S1**)  Supplementary Information
Genes (25): ADCY4 CRYGN GRN GYPC HAUS8 HLA-DQA1 INHBB LIMS2 MEX3B MOB3C NAA38 OR51E2 PCDHB2 PKIB PLEKHM2 PLP2 PRR7 RBFOX2 RHEX SIGLEC10 SPATS2L SPRED2 TSC22D3 U2AF1 WNK2

Column: 41598_2023_38681_MOESM1_ESM.pdf-454-BPIL2
Caption: statistically significant increase of Myc in normal compared to tumour tissue (Supplementary file, Fig. **S1**)  Supplementary Information
Genes (25): BUD13 COL8A2 DGKD DNAJB4 ESYT1 FAM13C GNA12 HDAC7 KCTD20 KIF19 LAMC1 LCTL MMP25 NEGR1 NKAIN3 NUSAP1 PHLDA3 POFUT2 PPP1R1B RPS4X RPTN SNCA TBX15 TGFB1 ZNF746

Column: 41598_2023_38681_MOESM1_ESM.pdf-454-TBC1D10B
Caption: statistically significant increase of Myc in normal compared to tumour tissue (Supplementary file, Fig. **S1**)  Supplementary Information
Genes (25): ADA CCL3 CGB7 DMPK DSE FAM131A FZD7 IRAK1 ITGA1 LINS1 LRRC75A NDRG4 NOM1 P4HB PCDHB12 PRC1 PSORS1C2 RAMP1 RRP12 S100A2 S1PR5 SHISAL1 SYT14 THOC6 TRIM35

Column: 41598_2023_38681_MOESM1_ESM.pdf-454-FUT8
Caption: statistically significant increase of Myc in normal compared to tumour tissue (Supplementary file, Fig. **S1**)  Supplementary Information
Genes (26): ARL6IP6 CCDC107 CCR10 CKLF DCLRE1B DGKQ ECM1 FOXN2 GEM GIMAP4 HIVEP2 IMPDH2 NRM P2RX7 PAPOLG RAB23 RCC2 RIMS3 SACK1G SPECC1 STAT2 STAT6 WSCD2 ZBTB35 ZCCHC10 ZNF598

Column: 41598_2023_38681_MOESM1_ESM.pdf-454-RGS18
Caption: statistically significant increase of Myc in normal compared to tumour tissue (Supplementary file, Fig. **S1**)  Supplementary Information
Genes (23): AP3S1 ATG9B BIRC2 CALR CD160 CDC42EP4 DLG4 ELL2 FNDC3B GAL3ST4 GRK3 H6PD HFE IL2RB ISG20L2 KCNF1 NIP7 OXCT2 QRFPR SIAH2 SIPA1 ZBTB49 ZC3H12A

Column: 41598_2023_38681_MOESM1_ESM.pdf-454-RNF122
Caption: statistically significant increase of Myc in normal compared to tumour tissue (Supplementary file, Fig. **S1**)  Supplementary Information
Genes (22): APOD APOL6 BGN DCHS1 FGD1 HGF INTS15 LDLR MACF1 MLLT11 NXPE3 RGMA RGS17 RNF103 RNF166 SCX SLC39A1 SP110 TGFBR2 TINF2 TRAF2 ZNF622

Column: 41598_2023_38681_MOESM1_ESM.pdf-454-PTPN6
Caption: statistically significant increase of Myc in normal compared to tumour tissue (Supplementary file, Fig. **S1**)  Supplementary Information
Genes (25): BCL11B CCDC120 CCDC190 CDH13 CHEK2 CIROZ CNEP1R1 DIP2B GNB1L ITGB6 ITM2A MATK MMP15 NOD1 PIM1 PYCR1 SCG5 SELL SEZ6L SLC6A20 SPATA12 TRH ZNF200 ZNF222 ZPR1

Column: 41598_2023_38681_MOESM1_ESM.pdf-454-SAMD11
Caption: statistically significant increase of Myc in normal compared to tumour tissue (Supplementary file, Fig. **S1**)  Supplementary Information
Genes (24): AADACL2 AP1S2 ARHGEF10 ARHGEF39 BACC1 BACH2 CD99L2 CDK2 ELOVL5 IKBKG IL27 KLF10 OSTN PCDHGA12 PDPN PLCB3 QTGAL RECQL ST3GAL2 TBX21 TCEAL4 VGF VPS37C ZBTB47

Column: 41598_2023_38681_MOESM1_ESM.pdf-454-KRT28
Caption: statistically significant increase of Myc in normal compared to tumour tissue (Supplementary file, Fig. **S1**)  Supplementary Information
Genes (23): ADAM15 CCDC102B CPNE5 DCAF15 FMNL3 GALNTL6 GPR161 ITPKA KCTD17 KDSR MEOX2 NIN NME1-NME2 PARVA PDIA3 PPP1R10 PSMD7 SEMA6C SERTAD3 SMNDC1 TPO VCL XIRP1

Column: 41598_2023_38681_MOESM1_ESM.pdf-454-FOSL2
Caption: statistically significant increase of Myc in normal compared to tumour tissue (Supplementary file, Fig. **S1**)  Supplementary Information
Genes (25): ADPRH ARHGEF2 ARPC1B B3GNT5 E2F1 ENTPD2 FOXO3 GFRA3 GPR173 HJURP LAMA5 LARGE1 PRRT2 RBMXL1 RCVRN REM1 SF3B4 SH3GL1 SPRED1 TBL2 THSD1 TP53RK VASH1 VWA1 ZBTB32

Column: 41598_2023_38681_MOESM1_ESM.pdf-454-CADM4
Caption: statistically significant increase of Myc in normal compared to tumour tissue (Supplementary file, Fig. **S1**)  Supplementary Information
Genes (23): ANO9 AP4M1 CCL17 CD68 CIITA CLIC3 CRK DONSON ERF FHL2 GPR141 ITGAD MAP4 MNT MPPED1 NAGK NOVA1 RADIL SH3PXD2A SIGLEC5 TLE4 TOE1 TTC9

Column: 41598_2023_38681_MOESM1_ESM.pdf-454-ARX
Caption: statistically significant increase of Myc in normal compared to tumour tissue (Supplementary file, Fig. **S1**)  Supplementary Information
Genes (24): ANKRD34A CDR2L CEP164 CHML CNTLN CPXM2 FCGR3A GABBR1 HSPG2 ITGB4 LAMB2 LAPTM4A MCM6 MYCT1 NBPF15 NLGN3 NOPCHAP1 OAS3 PPWD1 RFTN2 TACC3 TULP3 ZNF121 ZNF473

Column: 41598_2023_38681_MOESM1_ESM.pdf-455-TLR6
Caption: statistically significant increase of Myc in normal compared to tumour tissue (Supplementary file, Fig. **S1**)  Supplementary Information
Genes (24): ARHGAP26 ASF1B BRD1 CARHSP1 CCR1 CENPI CLVS1 DDX11 DNAJC1 GNG4 HOXD13 MRC1 NKD1 PAK1IP1 PLEKHG4 PTPRK PYGB RABIF RNASE4 RPS6KA4 SH2B2 TEDC1 TP53I13 TTC39A

Column: 41598_2023_38681_MOESM1_ESM.pdf-455-LOC285548
Caption: statistically significant increase of Myc in normal compared to tumour tissue (Supplementary file, Fig. **S1**)  Supplementary Information
Genes (26): AATF ANO1 ANXA5 CAMKK1 CMTM1 DPP9 EIF1 EPHA7 GNB1 HTATIP2 KMT5C LENG9 LTBP3 MAK NUTF2 PAM PCSK1 PRKG1 RIMS1 RSPO3 SELP SERPINA9 SPANXN3 TCF4 TUT7 ZNF280B

Column: 41598_2023_38681_MOESM1_ESM.pdf-455-C2CD4B
Caption: statistically significant increase of Myc in normal compared to tumour tissue (Supplementary file, Fig. **S1**)  Supplementary Information
Genes (23): ADGRE1 CCDC59 CD84 CD8B CDK2AP2 CFHR4 EZR FEM1C IL12B INSM2 IQGAP3 KIRREL1 KXD1 LAYN LGALS3BP NKAIN4 OR52N5 OS9 PEAR1 QRFP SHISAL2A TGM2 TJP1

Column: 41598_2023_38681_MOESM1_ESM.pdf-455-ARMC5
Caption: statistically significant increase of Myc in normal compared to tumour tissue (Supplementary file, Fig. **S1**)  Supplementary Information
Genes (24): ADAP2 ADGRG3 BACH1 BICD1 CCL3L1 CLEC4D DDX17 DNTTIP1 FERMT2 GPR34 HSP90AB1 IRF1 ITGA9 MALT1 MEIS1 MSR1 NOP58 OSTM1 PLXNA3 RGS22 RILPL1 SPATA2L TMEM185B TRIP13

Column: 41598_2023_38681_MOESM1_ESM.pdf-455-TACR2
Caption: statistically significant increase of Myc in normal compared to tumour tissue (Supplementary file, Fig. **S1**)  Supplementary Information
Genes (23): ABCA6 ABCB5 CCR2 DDX39A EMID1 FBXL6 HAPLN2 IL27RA INPP4A KREMEN2 LTBR NIBAN2 PAG1 PAQR9 PSORS1C1 RAB13 RFC2 SOAT1 SPNS1 SPRED3 TESK1 TRAM2 VARS1

Column: 41598_2023_38681_MOESM1_ESM.pdf-455-CNTN2
Caption: statistically significant increase of Myc in normal compared to tumour tissue (Supplementary file, Fig. **S1**)  Supplementary Information
Genes (25): ABR AGTR2 AKAP13 APBA1 DLX5 E2F6 EPDR1 FES GIT2 IGF1 JAKMIP1 KLHL4 KPNA4 LMF2 LYZ MFSD2A MMRN1 REP15 SDS SLC37A2 SMOX TFPI2 TM4SF1 TMC2 TMED9

Column: 41598_2023_38681_MOESM1_ESM.pdf-455-ACTN3
Caption: statistically significant increase of Myc in normal compared to tumour tissue (Supplementary file, Fig. **S1**)  Supplementary Information
Genes (25): ACSL4 ACTR5 AK5 ARFGAP1 ATP1A3 BCAR1 BOC C14orf180 CCDC112 CDX1 GARIN6 IKBIP JCAD KDM5B KLF17 NRXN3 P2RY8 RNF213 SIGLEC16 SKA1 STAT5A TIFAB TLR8 TNFRSF8 UBE2Z

Column: 41598_2023_38681_MOESM1_ESM.pdf-455-GCKR
Caption: statistically significant increase of Myc in normal compared to tumour tissue (Supplementary file, Fig. **S1**)  Supplementary Information
Genes (25): ARL8A DCAF4L2 DCANP1 DSC2 EPB42 ERMN FBXO30 GPR156 HDX IFIT1B KCNV1 KLRD1 LRRC20 MICALL1 MORF4L2 MS4A14 OBI1 PAPOLB S100A3 SGCG STAT3 SWAP70 URB2 WTIP ZRSR2

Column: 41598_2023_38681_MOESM1_ESM.pdf-455-RBBP6
Caption: statistically significant increase of Myc in normal compared to tumour tissue (Supplementary file, Fig. **S1**)  Supplementary Information
Genes (26): AREG ATG16L2 CD163L1 CFD CNTNAP3 GALNT15 IL10 IL2 KLHL25 LACC1 MT1M MYO1A NCK2 NFE2L2 OPN1LW OR8B12 P2RY14 PARP14 PCDHB11 PPP1CB RAMP3 SLC25A32 SNX33 SYT12 TCF3 TSPAN1

Column: 41598_2023_38681_MOESM1_ESM.pdf-455-DDX21
Caption: statistically significant increase of Myc in normal compared to tumour tissue (Supplementary file, Fig. **S1**)  Supplementary Information
Genes (26): AMZ1 BTN3A1 C17orf67 CD40 CDKN1A CLSTN2 CXCL13 F3 KPLCE KRT222 LPAR5 MATN4 NKX3-2 OR10K2 PCGF3 PLCB2 POLR1G PTGDS SND1 SSX1 TAC3 TET3 TLL1 TNFAIP1 TPX2 TRIM17

Column: 41598_2023_38681_MOESM1_ESM.pdf-455-PLEKHG1
Caption: statistically significant increase of Myc in normal compared to tumour tissue (Supplementary file, Fig. **S1**)  Supplementary Information
Genes (24): AKAP17A BIRC5 BMP2K CD244 CEP250 DLK1 DNAJB13 FCRL6 FOXJ2 HPGDS IFNA5 IPO4 KRT18 MSI1 NKX2-8 NUCB2 PGLYRP3 RUMY2 SETD7 SIGMAR1 TTC13 TUBA8 XPO6 ZSCAN22

Column: 41598_2023_38681_MOESM1_ESM.pdf-456-MGAT2
Caption: statistically significant increase of Myc in normal compared to tumour tissue (Supplementary file, Fig. **S1**)  Supplementary Information
Genes (23): DDX5 DIPK1A DUSP1 HBEGF ITGA11 LYAR MAT2A NASP NFIL3 NHS NOLC1 NPAS4 PPP1R15A PRKD2 RAP1B RBM22 SEMA6B SMIM43 SOCS3 SPC25 SUPT20HL2 TICAM1 ZHX2

Column: 41598_2023_38681_MOESM1_ESM.pdf-456-NEIL3
Caption: statistically significant increase of Myc in normal compared to tumour tissue (Supplementary file, Fig. **S1**)  Supplementary Information
Genes (23): BYSL C6orf118 CCN1 CDKN1A CLEC2D EPHA2 F2RL3 FAM89A FGF20 KDM6B KRT23 LMX1A LRRC42 PALM2AKAP2 PNMA8B PNN PNP RALY RNF149 RPS19 SCAF4 SLC2A14 SULT4A1

Column: 41598_2023_38681_MOESM1_ESM.pdf-456-IGSF1
Caption: statistically significant increase of Myc in normal compared to tumour tissue (Supplementary file, Fig. **S1**)  Supplementary Information
Genes (24): ARID5A BHLHE40 CAMK1 FAM171B FOSB FOSL2 GEM H2AX HOXC8 HSPA6 ITPKC LIF MAFF MAP3K5 MAPRE1 MRGPRF OSR2 RIMBP3 RIOK1 SLC11A1 TMEM44 UBA6 ZFP36 ZMIZ2

Column: 41598_2023_38681_MOESM1_ESM.pdf-456-KLK8
Caption: statistically significant increase of Myc in normal compared to tumour tissue (Supplementary file, Fig. **S1**)  Supplementary Information
Genes (23): ADAMTS1 AMMECR1L APAF1 CRYBB2 CYLD DIMT1 GEMIN8 HES1 ITPRIP MFNG MIDN MTA1 MTMR9 PCDH19 PFKFB3 PHLDA2 POLR3D PREX2 RAET1L RARA STRN3 TNFAIP3 ZC3H4

Column: 41598_2023_38681_MOESM1_ESM.pdf-456-XIST
Caption: statistically significant increase of Myc in normal compared to tumour tissue (Supplementary file, Fig. **S1**)  Supplementary Information
Genes (23): ABRA ACTG1 BHLHE22 BLMH BNIP2 BTBD10 CCL2 DCUN1D3 EIF2S1 KLF4 LPAR6 LPCAT4 LTC4S MCEMP1 NAB2 PHF13 PLK3 PWP2 SFPQ TNFSF11 TRIB1 WNT7A ZC3H12A

Column: 41598_2023_38681_MOESM1_ESM.pdf-456-FAM71D
Caption: statistically significant increase of Myc in normal compared to tumour tissue (Supplementary file, Fig. **S1**)  Supplementary Information
Genes (24): AREG BCL3 CHRNB2 CXCL2 DUSP1 DVL2 ECM2 ETS2 FOSL1 FOXF2 FRMD8 KLF10 KRTCAP2 LHX6 LIPC LZTR1 MCL1 PNRC1 RTKN2 SOX10 TNP1 UBE2B URB2 ZYX

Column: 41598_2023_38681_MOESM1_ESM.pdf-456-EIF2S2
Caption: statistically significant increase of Myc in normal compared to tumour tissue (Supplementary file, Fig. **S1**)  Supplementary Information
Genes (24): CDC20 CDIN1 DDX20 DUSP5 EIF4A1 GPR4 HYAL2 ISG20L2 LLGL1 MORC2 NFATC1 NFKB1 NOCT PDZRN4 PXDC1 RPF2 SLC2A3 SORBS3 SOX7 SRSF4 TAF5L TRIM16 VCX ZNF548

Column: 41598_2023_38681_MOESM1_ESM.pdf-456-RPL22L1
Caption: statistically significant increase of Myc in normal compared to tumour tissue (Supplementary file, Fig. **S1**)  Supplementary Information
Genes (24): ACTL7B ADAMTS4 B3GNT5 BAZ1A BMP2 CARD10 CCDC14 CENPA CRACDL CTPS1 DNAJB5 DNAJC3 GTPBP4 JUNB LIF LMNA PCDHB6 POGLUT3 PRICKLE2 SERTAD1 SRF UBE2D2 UTP3 VWF

Column: 41598_2023_38681_MOESM1_ESM.pdf-456-PGM2L1
Caption: statistically significant increase of Myc in normal compared to tumour tissue (Supplementary file, Fig. **S1**)  Supplementary Information
Genes (24): AP2A1 ATF3 BARHL2 CCR8 CDH5 CLK1 CTDNEP1 EMP1 EXOSC9 FOS IL33R JDP2 JMJD6 JOSD1 KLF6 NDEL1 SEC61A1 SEL1L2 SMC6 STOML1 TXNL4B ULBP1 YRDC ZNF217

Column: 41598_2023_38681_MOESM1_ESM.pdf-456-PYGL
Caption: statistically significant increase of Myc in normal compared to tumour tissue (Supplementary file, Fig. **S1**)  Supplementary Information
Genes (23): ATG101 CDH11 CSRNP1 DDX21 DDX3X DUSP4 EVC2 GPR20 JUN KLF16 LDB2 MYADM NDE1 NR2F1 PDE6B PLD5 PLPP1 RGS3 SNAI1 SPRY2 TMEM100 WDR43 XIRP1

Column: 41598_2023_38681_MOESM1_ESM.pdf-456-GNG2
Caption: statistically significant increase of Myc in normal compared to tumour tissue (Supplementary file, Fig. **S1**)  Supplementary Information
Genes (23): CLCF1 COLGALT2 DCN DDOST DUSP6 EEF1D ERF GPR82 HS3ST3A1 IER3 IRAK2 KLHL28 LAIR2 LY6E MAP2K3 MELK PPP1R15B PPRC1 RPP38 SRSF7 STK40 TNNI3 VAMP5

Column: 41598_2023_38681_MOESM1_ESM.pdf-457-MAPK7
Caption: statistically significant increase of Myc in normal compared to tumour tissue (Supplementary file, Fig. **S1**)  Supplementary Information
Genes (25): ARHGAP17 CDC42SE1 CHSY1 CYTH2 DUSP1 ELL FLNA FOSL2 GTPBP2 ING1 IRAK2 POLR1C PPRC1 PTBP1 RALGDS RASSF1 SERPINB8 SKIL SPEN SPRY1 STEAP4 TGIF2 TRAF3 TREML2 ZFP36L1

Column: 41598_2023_38681_MOESM1_ESM.pdf-457-SEMA4C
Caption: statistically significant increase of Myc in normal compared to tumour tissue (Supplementary file, Fig. **S1**)  Supplementary Information
Genes (25): ADM APOLD1 ARC BCL9L CDC42EP1 CXCL2 CXCR2 DLC1 EGR3 EIF4A1 IPO4 JOSD1 KDM6B KRT75 LONRF3 MCL1 NFE2L2 NFKB2 NR4A1 NUP153 PER1 RGS2 SRSF2 TNFSF18 WWTR1

Column: 41598_2023_38681_MOESM1_ESM.pdf-457-GPR3
Caption: statistically significant increase of Myc in normal compared to tumour tissue (Supplementary file, Fig. **S1**)  Supplementary Information
Genes (23): AEN BCL6B BRD1 DMWD EIF4A3 GNA12 GPR183 HNRNPU HTR6 INTS6 JUNB KLHL40 NDEL1 PDGFB PLEKHO2 PRPF4 RAB20 S100A9 SRF STAT3 TRA2B UGT1A7 ZBTB7B

Column: 41598_2023_38681_MOESM1_ESM.pdf-457-SPATA2L
Caption: statistically significant increase of Myc in normal compared to tumour tissue (Supplementary file, Fig. **S1**)  Supplementary Information
Genes (25): ABL2 BCL6 CCDC9 CDC42EP4 CSRNP1 DUSP6 ETS1 GNL2 HIVEP2 IDI2 KCTD10 LATS2 LRCH1 LRRC42 MAFG NUP58 PFKFB3 RBMS1 RND3 RNF122 SOCS3 SOX21 TAF13 THBS1 TMEM217

Column: 41598_2023_38681_MOESM1_ESM.pdf-457-ZNF295
Caption: statistically significant increase of Myc in normal compared to tumour tissue (Supplementary file, Fig. **S1**)  Supplementary Information
Genes (24): AMMECR1L AOC2 CCL2 CCL8 CYRIA DUSP14 ELOA HDC IL1B IL4R INKA2 ITGA5 KCTD11 KLF6 LHX8 NCBP3 PLK3 RRAD RRP12 SNAI1 STAT3 TAL1 TNFRSF10B ZNF830

Column: 41598_2023_38681_MOESM1_ESM.pdf-457-RND3
Caption: statistically significant increase of Myc in normal compared to tumour tissue (Supplementary file, Fig. **S1**)  Supplementary Information
Genes (24): ADAMTS9 AGO2 ATXN7L3 C5AR1 CCDC184 CORO1C CSF3 CSGALNACT2 ELL ETV3 FHIP1B FPR2 GMEB1 JUN KCNE4 LATS2 MAK16 ODF2 PRMT2IP PRXL2C RELA SRSF3 USP42 ZFP36

Column: 41598_2023_38681_MOESM1_ESM.pdf-457-SF1
Caption: statistically significant increase of Myc in normal compared to tumour tissue (Supplementary file, Fig. **S1**)  Supplementary Information
Genes (22): ADAMTS1 CHD1 EIF2S1 EMP1 F13A1 GLT1D1 KIRREL1 KLF10 MMP10 MYADM NFKBID NR4A3 NUAK2 NUCLEOLIN NUP98 PADI4 PRKD2 RCE1 RNF122 SGK1 TNFRSF10D TUBB6

Column: 41598_2023_38681_MOESM1_ESM.pdf-457-RIPK1
Caption: statistically significant increase of Myc in normal compared to tumour tissue (Supplementary file, Fig. **S1**)  Supplementary Information
Genes (23): CH25H CXCL3 DLC1 FCGR3B FGF10 FPR1 HBEGF ICAM1 ITPKC LIPN LMTK1 MEX3D NFKBIA PIP5K1A PLAUR SERTAD3 SLC25A32 SOX7 TFRC TNFRSF1A TRIM40 WTAP ZBED4

Column: 41598_2023_38681_MOESM1_ESM.pdf-457-CHSY1
Caption: statistically significant increase of Myc in normal compared to tumour tissue (Supplementary file, Fig. **S1**)  Supplementary Information
Genes (23): ADAMTS4 APOBEC3A CCNL1 CD209 CD300E CFHR1 CHIC2 CXCR1 FAM43A FOXC2 GPR135 IL1RN IRS4 LRRC8A MAP3K14 MSANTD3 PHF13 PIM1 PLEKHG5 SFPQ SPRY4 THBS1 TNFAIP1

Column: 41598_2023_38681_MOESM1_ESM.pdf-457-PHC2
Caption: statistically significant increase of Myc in normal compared to tumour tissue (Supplementary file, Fig. **S1**)  Supplementary Information
Genes (22): CSGALNACT2 CXCL8 DNAJA1 DNAJB5 EGR3 FCRL1 FERMT2 GADD45B GFOD2 HIVEP1 MB21D2 NFIL3 NIP7 NOCT OSM PELI1 S100A12 SELE STC1 TDG THBD TSC22D2

Column: 41598_2023_38681_MOESM1_ESM.pdf-457-SERPINE1
Caption: statistically significant increase of Myc in normal compared to tumour tissue (Supplementary file, Fig. **S1**)  Supplementary Information
Genes (24): ADGRG3 AKIRIN1 BHLHE40 C5AR1 CCL3 CCN1 CRISPLD2 DOT1L EPHA2 ETF1 FAM107A GPR4 NOP16 NR4A3 PLEKHG2 PNRC1 PRMT2IP PTPRE RFX2 SAFB SPRY1 SRGN TNFAIP3 TSC22D2

Column: 41598_2023_38681_MOESM1_ESM.pdf-458-RNU4ATAC
Caption: statistically significant increase of Myc in normal compared to tumour tissue (Supplementary file, Fig. **S1**)  Supplementary Information
Genes (25): ARL4C BCL2A1 BGN C1orf216 CSF2RB DDX3X DNMT1 ELMO1 EPHB1 FBN2 FHL2 IL10 ITPRIP LILRB2 LIPI MMP12 NOLC1 PDE4B RALGDS RASSF2 SIGLECL1 SLFN11 TFE3 TNFRSF1B TNFSF11

Column: 41598_2023_38681_MOESM1_ESM.pdf-458-SPZ1
Caption: statistically significant increase of Myc in normal compared to tumour tissue (Supplementary file, Fig. **S1**)  Supplementary Information
Genes (25): ADAM8 CEACAM3 CYP7A1 DDX5 EIF4G1 HCK HMX3 KDM5C KLF4 MAP2K3 MIDEAS MLKL OTUD3 PER2 PPP1R18 RAI14 REL S100A7 SLC15A4 SLC2A3 STING1 TAC4 TDG ULBP2 ZFPM2

Column: 41598_2023_38681_MOESM1_ESM.pdf-458-TMEM2
Caption: statistically significant increase of Myc in normal compared to tumour tissue (Supplementary file, Fig. **S1**)  Supplementary Information
Genes (26): ACSM4 ACTN3 ADGRE3 BAZ1A CCL3L1 CD69 CDC42SE1 EGR4 EHD3 ELF4 FAM110C FAM20A FOS LRRC59 LYAR MTCP1 PPP1R15A PRPF4 RELB RNF19B RUBCNL SERTAD1 SLC25A25 SLC6A5 TAF5L TREM1

Column: 41598_2023_38681_MOESM1_ESM.pdf-458-WTAP
Caption: statistically significant increase of Myc in normal compared to tumour tissue (Supplementary file, Fig. **S1**)  Supplementary Information
Genes (23): ASAP1 BTBD19 BYSL CD83 CLEC4C CSRNP2 DEPP1 DPYSL2 FOLR2 FOXC2 GTPBP4 ISG20L2 MAP7D2 MLXIP NFKBID RELT RND1 SF1 STK10 URB2 YY2 ZNF597 ZYX

Column: 41598_2023_38681_MOESM1_ESM.pdf-458-LMNA
Caption: statistically significant increase of Myc in normal compared to tumour tissue (Supplementary file, Fig. **S1**)  Supplementary Information
Genes (26): AFAP1 AGO2 CCL21 CCL7 CCNL1 CEBPD CLEC4D CR1 EHD4 GFRAL GPR27 KIF3C MRC1 MSN NOS2 NRROS OAS3 P2RY8 PIM1 PIP5K1A RASSF3 SEC23A SLC2A14 STK40 TET3 ZBED4

Column: 41598_2023_38681_MOESM1_ESM.pdf-458-PHC2
Caption: statistically significant increase of Myc in normal compared to tumour tissue (Supplementary file, Fig. **S1**)  Supplementary Information
Genes (26): BICD1 CCL19 CEACAM4 CIMAP1C CMIP CNOT9 DUSP14 FILIP1L FRMD8 GPR4 IL7R LY6G6C MSANTD3 NFKB1 PAGE4 PLEKHM2 PYGL RHOB RNASE2 S100A8 SELL SH2B3 SHISAL1 SPEN SSRP1 VEZT

Column: 41598_2023_38681_MOESM1_ESM.pdf-458-MAFF
Caption: statistically significant increase of Myc in normal compared to tumour tissue (Supplementary file, Fig. **S1**)  Supplementary Information
Genes (24): ARID5B CASP5 CCL4L2 CRKL DCLRE1B FFAR3 IL2RA JMJD6 KCTD11 LINGO1 LRRFIP1 MS4A1 MSH6 ODF2 PLA2G2A POLD3 POLR2D RGS2 RGS9 SCNN1B SERPINB8 TMEM39A TNFRSF1A ZSWIM2

Column: 41598_2023_38681_MOESM1_ESM.pdf-458-TREML3
Caption: statistically significant increase of Myc in normal compared to tumour tissue (Supplementary file, Fig. **S1**)  Supplementary Information
Genes (25): ARHGAP27 ATF3 BARD1 BCL9L BCORL1 CAMK4 CD14 FOSB GYPE HNRNPM INS-IGF2 LILRA5 MOB3C NIPAL4 PANX1 PPAN-P2RY11 QTRT2 RIOK1 RPH3A SBNO2 SCNN1G SIGLEC12 SSH1 VSIG8 ZNFX1

Column: 41598_2023_38681_MOESM1_ESM.pdf-458-CYP2W1
Caption: statistically significant increase of Myc in normal compared to tumour tissue (Supplementary file, Fig. **S1**)  Supplementary Information
Genes (26): ARID5A BCL3 CCDC184 CREG2 DKC1 DYNC1I1 EGR1 EHBP1L1 EMILIN2 FAM110D FAM53C FCGR2A GPR135 IL13 IL13RA2 KCTD5 MXD1 NFKBIZ PRPS1 SEMA4C SP110 SRSF7 TGM3 TLNRD1 TNFRSF10D WDR76

Column: 41598_2023_38681_MOESM1_ESM.pdf-458-SLC13A5
Caption: statistically significant increase of Myc in normal compared to tumour tissue (Supplementary file, Fig. **S1**)  Supplementary Information
Genes (25): ACVR1 CDK2 CNOT12 CYP2A6 EGFLAM ETS1 HK3 HSD3B1 MCTP1 MEDAG MS4A6E NAMPT NFE2L2 NLRP3 NUCLEOLIN NUP98 PLEKHM1 PLXND1 SERTAD2 SPATA32 TRAM2 TRPC4 TUBB6 VSIR VSTM1

Column: 41598_2023_38681_MOESM1_ESM.pdf-458-MX2
Caption: statistically significant increase of Myc in normal compared to tumour tissue (Supplementary file, Fig. **S1**)  Supplementary Information
Genes (25): AADACL4 ACTA1 ADAM17 C11orf24 CFHR4 CNR2 DENND5A FADS1 FOSL1 FRMD6 GABRG3 GUCY1A2 HIVEP2 MAP7D1 MYD88 NUP188 PPP1R15B S1PR3 SAP130 SHC1 SLC11A1 SLC25A43 TMPRSS4 ZC3H12A ZFP36L1

Column: 41598_2023_38681_MOESM1_ESM.pdf-459-ARHGEF6
Caption: statistically significant increase of Myc in normal compared to tumour tissue (Supplementary file, Fig. **S1**)  Supplementary Information
Genes (25): ACTB APLNR APOLD1 BLK CAVIN4 CDV3 COL6A3 DACH2 DDX21 ELK3 FTO ISY1 MSRB3 NR4A1 PIEZO1 PLB1 RBMS1 RNF217 RRM2 TCP11L1 TNC TNFAIP1 TNFRSF13C TUBGCP3 ZNF496
